Paper: PMC8384624
Gene lists read by software from the paper's tables and supplementary files (Rummagene). Names were converted to human gene symbols, whatever the organism studied; row order is not kept.

Column: 41391_2021_322_MOESM3_ESM.doc-0-Primer
Caption: Primers for qRT-PCR used in this study are listed in Supplementary Table **1**  Supplementary Table 1
Genes (7): AR, CCND1, FKBP5, GAPDH, KLK2, TMPRSS2, ZRSR2
